Paper: PMC8973385
Gene lists read by software from the paper's tables and supplementary files (Rummagene). Names were converted to human gene symbols, whatever the organism studied; row order is not kept.

Column: KRNB_19_2052641.nxml--Targeting_gene
Caption: and is currently being evaluated in the late stages of phase 3 clinical trial [**Table 1**]  siRNA-based drugs in advanced clinical trialsTTRALAS1HAO1PCSK9ATLDHAp53Caspase 2TRPV1
Genes (6): TTR, LDHA, PCSK9, ALAS1, HAO1, TRPV1
